Gene lists read by software from the paper's tables and supplementary files (Rummagene). Names were converted to human gene symbols, whatever the organism studied; row order is not kept.

Genes (11): ERCC6L, GAPDH, LDHA, NANOG, PDK1, PFKFB3, PFKL, PGK1, POU5F1, SLC2A1, SOX2
Column: 41419_2025_Article_7879.nxml-Table_1-Gene

Paper: PMC12280123
